Source: Rummagene, which extracts columns of genes from supplementary tables. Genes are given as human symbols even where the study used another organism, and not in the table's order.

Genes (20): ANKRD2, BOLA1, DDX20, ELOC, FGFR3, FIG4, FKBP15, HCLS1, HOXA7, IGBP1, IRAK3, KCNIP3, MET, PHF3, PTPRF, SAG, TNS3, TP53BP2, WDR81, YTHDC1
Column: pcbi.1005013.s007.xlsx-Summary_of_Results_mRNA_regs-Gene; pcbi.1005013.s007.xlsx-mRNA_regs_data-Gene
Caption: Materials and Methods, **S7 Table**  Results of siRNA validation studies, including siRNA catalog numbers.(XLSX)  Click here for additional data file

Genes (10): BOLA1, ELOC, FGFR3, HCLS1, HOXA7, IRAK3, KCNIP3, MET, WDR81, YTHDC1
Column: pcbi.1005013.s007.xlsx-Summary_of_Results_mRNA_regs-Two_Or_More_Same_Significant_if_also_another_conflicting_siRNA
Caption: Materials and Methods, **S7 Table**  Results of siRNA validation studies, including siRNA catalog numbers.(XLSX)  Click here for additional data file

Genes (7): APP, H1-5, ISG15, ITGB4, PRPF31, SERPINA3, THBS1
Column: pcbi.1005013.s007.xlsx-Summary_protein_regs-Gene; pcbi.1005013.s007.xlsx-Protein_regs_data-Gene
Caption: Materials and Methods, **S7 Table**  Results of siRNA validation studies, including siRNA catalog numbers.(XLSX)  Click here for additional data file

Genes (27): ANKRD2, APP, BOLA1, DDX20, ELOC, FGFR3, FIG4, FKBP15, H1-5, HCLS1, HOXA7, IGBP1, IRAK3, ISG15, ITGB4, KCNIP3, MET, PHF3, PRPF31, PTPRF, SAG, SERPINA3, THBS1, TNS3, TP53BP2, WDR81, YTHDC1
Column: pcbi.1005013.s007.xlsx-siRNA_Catalog_Numbers-Gene
Caption: Materials and Methods, **S7 Table**  Results of siRNA validation studies, including siRNA catalog numbers.(XLSX)  Click here for additional data file

Genes (7): CTNNB1, GSK3B, MKNK2, MYC, SMARCD3, STK38, TP53
Column: pcbi.1005013.s001.xlsx-Human_Modules-Screen_hits_in_subnetwork_includes_regulators_and_intermediate_nodes_Watanabe_Hits_are_in_Red_Non-Watanabe_screen_hits_in_Blue
Caption: S1 Fig, **S1 Table**  Characterization of human modules.(XLSX)  Click here for additional data file

Genes (1247): ABL1, ABL2, ABT1, ACVR1, ACVR1B, ACVR2A, ADCK1, ADCK5, ADNP, AEBP2, AFF1, AFF4, AKAP9, AKT1, ALPG, ALPK3, ALPP, ANGEL1, ANGEL2, ANKK1, ANKLE2, ANKRA2, ANKRD10, ANKRD2, ANKRD42, ANKS1A, ANKS3, ANKZF1, ANP32A, ANP32B, ANP32E, APBB1, APBB2, APEX1, APEX2, ARAF, ARAP3, ARFGEF1, ARFGEF3, ARHGAP29, ARID1A, ARID3A, ARID3B, ARID4A, ARID4B, ARNT, ARPP19, ARRB2, ARSA, ARSB, ARSJ, ARSK, ASB1, ASB3, ASB4, ASB6, ASB8, ASCC2, ASCC3, ASH1L, ASH2L, ATF4, ATM, ATP1A1, ATP6AP2, ATR, AURKA, BANF1, BARX2, BATF, BAZ1A, BAZ1B, BCAP31, BCL2, BCL6, BCLAF1, BCOR, BDP1, BEX2, BIN1, BLZF1, BOLA1, BPNT2, BPTF, BRAF, BRCA1, BRCA2, BRD1, BRD7, BRD8, BRF1, BRF2, BRPF1, BRPF3, BRSK2, BRWD1, BTAF1, BTF3, BTG1, BTG2, BTRC, BUB1, BUB1B, BZW1, CABIN1, CAMK1, CAMK2D, CAMK2G, CAMK4, CAMKK1, CAMSAP3, CASZ1, CAVIN1, CBFA2T2, CBFB, CBL, CBX4, CCNG1, CD2BP2, CDC14B, CDC16, CDC25C, CDC42BPA, CDC5L, CDC7, CDK1, CDK12, CDK13, CDK14, CDK16, CDK17, CDK18, CDK20, CDK5, CDK6, CDK9, CDKL2, CDKL3, CDKL5, CDKN3, CDS1, CEBPB, CEBPG, CENPB, CEP192, CFL1, CHAF1A, CHD1, CHD8, CHEK1, CIITA, CILK1, CITED2, CITED4, CIZ1, CLK1, CLK2, CLK3, CLK4, CLOCK, CMYA5, CNOT2, CNOT3, CNOT6, CNOT8, CNTN1, COIL, COQ8A, COQ8B, CREB1, CREB3, CREB3L3, CREB3L4, CREBBP, CREBL2, CREM, CRY1, CSDC2, CSDE1, CSK, CSNK1D, CSNK1G2, CTBP1, CTCF, CTDNEP1, CTDP1, CTDSP1, CTDSPL2, CTH, CTNNBIP1, CTNND1, CUX1, CYP2R1, DAB2, DAB2IP, DAPP1, DAXX, DAZAP2, DBP, DDB1, DDB2, DDIT3, DDR2, DDX20, DDX5, DDX54, DEAF1, DEDD2, DENND4A, DHX38, DIDO1, DLG3, DMAP1, DMPK, DMTF1, DNASE1L1, DNASE1L2, DNMT1, DOLPP1, DPF1, DPF2, DPF3, DR1, DTX1, DUSP1, DUSP10, DUSP11, DUSP12, DUSP14, DUSP19, DUSP22, DUSP23, DUSP4, DUSP6, DUSP9, DYRK3, DZIP3, E2F1, E2F4, E2F5, E2F6, E4F1, EAF1, EBF4, ECD, EDF1, EED, EEPD1, EGFR, EGR1, EGR2, EHF, EHMT1, EIF2AK1, EIF2AK2, EIF2AK3, ELF1, ELF2, ELF4, ELFN1, ELK4, ELL, ELL2, ELL3, ELOB, ELOC, EMX1, EN2, ENOPH1, ENSA, EP300, EP400, EPC1, EPHA1, EPHA4, EPHB2, EPHB3, EPHB4, EPOR, ERBB2, ERBB3, ERCC2, ERCC3, ERCC6, ERCC8, ERF, ERG, ERN2, ESPL1, ESR1, ESRRA, ETF1, ETS1, ETS2, ETV1, ETV3, ETV5, EWSR1, EYA1, EYA2, EYA3, EYA4, EZH1, EZH2, FARP1, FASTK, FBP1, FBXL19, FBXO7, FCMR, FES, FGFR1, FGFR3, FHL2, FIG4, FKBP15, FKBP1A, FKBP1B, FLNA, FLNB, FOSB, FOSL1, FOSL2, FOXA1, FOXA2, FOXC1, FOXC2, FOXD2, FOXE3, FOXH1, FOXJ3, FOXK2, FOXM1, FOXP1, FOXQ1, FRK, FUBP1, FUBP3, FXR1, FXR2, G6PC3, GAB1, GABPA, GABPB1, GAK, GATA2, GATA3, GATA6, GATAD1, GEMIN4, GFI1B, GLI1, GLI2, GLIS1, GLIS2, GMEB1, GMEB2, GRIN1, GRK5, GSK3B, GTF2A1, GTF2A2, GTF2B, GTF2E1, GTF2E2, GTF2F2, GTF2H1, GTF2H3, GTF2H4, GTF2I, GTF2IRD1, GTF3A, GTF3C1, GTF3C4, GYS1, GZF1, H1-0, H1-2, H2AX, H2BC11, H2BC5, H2BC9, HABP4, HACD1, HACD2, HACD3, HCFC1, HCLS1, HDAC2, HDAC3, HDAC4, HDAC5, HDAC7, HDAC8, HDGF, HDHD3, HDX, HELZ, HEXIM1, HEY1, HHEX, HIC2, HIF1AN, HIPK3, HIRA, HIVEP1, HIVEP2, HIVEP3, HLTF, HMG20B, HMGB2, HMGB3, HNRNPAB, HOMEZ, HOXA2, HOXA3, HOXA5, HOXA7, HOXB2, HOXB3, HOXB4, HOXB5, HOXB6, HOXB7, HSF2, HSP90B1, HSPG2, HTT, ID2, ID3, IDS, IFRD1, IGBP1, IGFBP3, IKBKG, IKZF2, IKZF3, IL4R, ILF3, IMPA1, IMPA2, ING2, INPP1, INPP4B, INPP5A, INPP5E, INPP5F, INPP5J, INPP5K, INTS12, IPO9, IRAK1, IRAK3, IRAK4, IRF2, IRF6, IRF7, IRF9, IRX4, IRX5, IVNS1ABP, JADE1, JAK3, JARID2, JDP2, JMJD1C, JRK, JUND, JUP, KALRN, KAT2A, KCNIP3, KCNN4, KLF11, KLF12, KLF13, KLF16, KLF3, KLF6, KLF7, KLF9, KNL1, L3MBTL2, L3MBTL3, LAT, LATS2, LBR, LCK, LCMT1, LEF1, LGALS1, LHX1, LIMD1, LIMK1, LMO2, LMO4, LMTK2, LPIN1, LPIN2, LRRFIP1, LRRK1, LTK, LYN, LZTR1, MAF, MAF1, MAFB, MAFF, MAFG, MAFK, MAML1, MAP2K1, MAP2K6, MAP3K1, MAP3K6, MAP3K7, MAP3K9, MAPK11, MAPK13, MAPK14, MAPK3, MARK2, MARK3, MAST1, MAST3, MAST4, MATR3, MAZ, MBD1, MBD2, MBD3, MBNL1, MCM3, MCM4, MCM5, MCM6, MCM7, MCM8, MDFIC, MDM4, MDP1, MED12, MED20, MED27, MED31, MED4, MED6, MED8, MEF2A, MEF2C, MEF2D, MEIS1, MEIS2, MERTK, MET, MITF, MKNK1, MKNK2, MLKL, MLLT10, MLLT6, MLXIP, MOK, MPZL1, MRAS, MRTFA, MST1R, MSX1, MTA1, MTA2, MTF2, MTMR12, MTMR14, MTMR2, MTMR3, MTMR4, MTMR6, MTMR9, MTOR, MVP, MXD1, MXD3, MYB, MYBBP1A, MYBL2, MYC, MYCBP, MYCN, MYLK2, MYNN, MYO1D, NAB1, NANP, NCK1, NCOA1, NCOA2, NCOA4, NCOA6, NCOR2, NEK1, NEK11, NEK2, NEK3, NEK6, NEK9, NEUROG3, NFAT5, NFATC2, NFATC3, NFATC4, NFE2L1, NFE2L2, NFE2L3, NFIA, NFIC, NFIL3, NFIX, NFKB1, NFKBIA, NFKBIB, NFKBIL1, NFX1, NFXL1, NFYB, NFYC, NKRF, NKX2-3, NKX2-5, NMI, NOCT, NOM1, NONO, NPM2, NR1D1, NR2C1, NR2C2, NR2F6, NR4A1, NR4A2, NR4A3, NRF1, NRIP1, NSD1, NSD2, NSD3, NSMCE3, NT5C, NT5M, NTPCR, NTRK2, NUDT16, NUDT18, NUDT5, NUPR1, OBSCN, OCLN, OCRL, OVOL1, OVOL2, OXSR1, PAK1, PAK4, PAK6, PAPOLA, PAPOLG, PARP1, PATZ1, PAWR, PAX6, PBX2, PBX3, PBX4, PCBD1, PCBD2, PCGF2, PCGF6, PDCD11, PDE12, PDK4, PDLIM4, PDPK1, PEAK1, PER1, PER2, PFKFB2, PFKFB3, PFKFB4, PGP, PHACTR3, PHF1, PHF13, PHF14, PHF19, PHF2, PHF20, PHF3, PHF5A, PHF8, PHKG2, PHLPP1, PHLPP2, PHOSPHO2, PHPT1, PHTF1, PIAS3, PIAS4, PIGG, PIGN, PIGO, PIK3R1, PIM1, PIM3, PKMYT1, PKN3, PKNOX1, PLAGL1, PLAGL2, PLD6, PLK1, PLK2, PLK3, PLK4, PLPP3, PLPP5, PLPP6, PLRG1, PML, PMS1, PNN, PNRC2, POGK, POLR1B, POLR1C, POLR1D, POLR2A, POLR2B, POLR2C, POLR2F, POLR2G, POLR2H, POLR2I, POLR2J, POLR2K, POLR2L, POLR3B, POLR3C, POLR3D, POLR3E, POLR3F, POLR3K, POU2F1, POU3F1, POU3F3, POU4F1, POU6F1, PPAN, PPARG, PPARGC1B, PPFIA1, PPFIBP1, PPM1B, PPM1D, PPM1F, PPM1G, PPM1N, PPME1, PPP1CA, PPP1CB, PPP1CC, PPP1R10, PPP1R11, PPP1R12A, PPP1R12B, PPP1R13B, PPP1R14B, PPP1R14C, PPP1R15B, PPP1R16A, PPP1R16B, PPP1R18, PPP1R1A, PPP1R2, PPP1R35, PPP1R3B, PPP1R3C, PPP1R7, PPP1R9A, PPP2R1B, PPP2R2A, PPP2R2C, PPP2R5A, PPP2R5D, PPP3CC, PPP3R1, PPP3R2, PPP4C, PPP4R1, PPP4R3A, PPP4R3B, PPP4R4, PPP5C, PPP6C, PPP6R1, PRDM2, PRDM4, PRDM6, PREB, PRG2, PRICKLE3, PRKAA1, PRKAA2, PRKAB2, PRKCZ, PRKD1, PRKDC, PRKX, PROP1, PRP4K, PTK2, PTK6, PTK7, PTP4A1, PTP4A2, PTP4A3, PTPA, PTPDC1, PTPN1, PTPN12, PTPN21, PTPN23, PTPN6, PTPRA, PTPRCAP, PTPRE, PTPRF, PTPRJ, PTPRK, PTPRR, PTPRZ1, PWP1, PXK, PXYLP1, PYGO2, RABGGTB, RAD51, RAD54B, RAF1, RAI14, RANBP9, RARG, RBAK, RBBP7, RBL1, RBM7, RBMX, RBPJ, RCAN1, RELB, RFC1, RFX2, RFX5, RGS14, RING1, RIOK1, RIOK3, RIPK1, RIPK3, RIPK4, RLF, RNF14, RNF141, RNF2, RNF4, RNGTT, RNPS1, ROR1, RORC, RPA2, RPAP2, RPS6KA2, RPS6KA3, RPS6KA5, RPSA, RRP1B, RUNX1, RUNX2, RXRA, RYK, S100A4, SACM1L, SAG, SAP30BP, SATB1, SBF1, SBK1, SCAND1, SCRT2, SEC14L2, SEMA4D, SERTAD2, SERTAD3, SET, SFI1, SFMBT1, SGK1, SGK2, SGSH, SH2D4A, SH3RF2, SH3YL1, SHC1, SHOC2, SIK1, SIK2, SIRT2, SIRT4, SIRT5, SIRT6, SIRT7, SIX5, SKI, SKIL, SLC20A2, SLF1, SLK, SMAD1, SMAD3, SMAD4, SMAD5, SMARCA2, SMARCA4, SMARCA5, SMARCAD1, SMARCD1, SMARCD3, SMARCE1, SMG5, SMG6, SMURF2, SNAI1, SNAPC2, SNAPC3, SNAPC4, SNAPC5, SND1, SNRPB, SNRPD1, SNTB2, SNW1, SORBS1, SOX1, SOX12, SOX13, SOX17, SOX18, SOX21, SOX4, SOX7, SOX9, SP1, SP110, SP2, SP4, SPDEF, SPIB, SPRED1, SRC, SRCAP, SREBF1, SREBF2, SRF, SRPK1, SRPK2, SRPK3, SRRM1, SRSF9, SSB, SSBP3, SSH2, SSTR2, STAT1, STAT3, STAT5A, STAT5B, STAT6, STK10, STK11, STK16, STK24, STK25, STK26, STK32A, STK33, STK36, STK38, STK4, STK40, STRADB, STRN, STYK1, STYXL1, SUV39H2, SUZ12, SYNJ2, SYTL2, TAB1, TAF1, TAF10, TAF11, TAF12, TAF13, TAF1A, TAF4, TAF5L, TAF6, TAF7, TAF9, TAF9B, TAL1, TAL2, TAOK2, TAOK3, TARDBP, TAX1BP3, TBC1D22A, TBC1D2B, TBCK, TBK1, TBX1, TBX18, TBX2, TBX3, TCEA1, TCEA2, TCERG1, TCF12, TCF20, TCF3, TCF4, TCF7, TEAD1, TEAD4, TEF, TERF1, TEX14, TFAP2A, TFAP2E, TFAP4, TFCP2L1, TFDP1, TFDP2, TFPT, TGFB1I1, TGIF1, TGIF2, THAP7, THRA, THRAP3, TIMELESS, TIMM50, TJP1, TLE1, TLE2, TLE3, TLE5, TLE6, TLX2, TMF1, TNIK, TNK1, TNS1, TNS3, TOB1, TOP2B, TOX4, TP53BP1, TP53BP2, TRIB3, TRIM13, TRIM21, TRIM24, TRIM25, TRIM29, TRIM32, TRIM33, TRIM5, TRIP11, TRIP13, TRIP4, TRIP6, TRPC4AP, TRPM7, TRRAP, TSC22D1, TSC22D3, TSC22D4, TSG101, TSHZ1, TTF2, TTK, TULP3, TULP4, UBLCP1, UBN1, UBP1, UBTF, ULK2, ULK3, UPF1, USF1, USF2, UTF1, VAC14, VDR, VHL, VRK1, VRK2, WBP11, WDHD1, WDR77, WDR81, WNK1, WNK4, WWTR1, XAB2, XBP1, XRCC4, XRCC5, YAF2, YBX1, YBX2, YEATS2, YEATS4, YTHDC1, YWHAB, YWHAG, YWHAZ, YY1, ZBTB1, ZBTB10, ZBTB17, ZBTB20, ZBTB24, ZBTB26, ZBTB3, ZBTB33, ZBTB34, ZBTB35, ZBTB38, ZBTB39, ZBTB40, ZBTB5, ZBTB6, ZDHHC2, ZDHHC21, ZDHHC7, ZFHX2, ZFP2, ZFP36L1, ZFP36L2, ZFP37, ZFP41, ZFP62, ZFP90, ZFP91, ZFPL1, ZFX, ZFYVE1, ZHX1, ZHX2, ZHX3, ZMYND11, ZNF142, ZNF146, ZNF148, ZNF157, ZNF18, ZNF184, ZNF189, ZNF2, ZNF205, ZNF217, ZNF219, ZNF23, ZNF235, ZNF236, ZNF239, ZNF248, ZNF25, ZNF250, ZNF263, ZNF266, ZNF275, ZNF276, ZNF280B, ZNF282, ZNF286A, ZNF296, ZNF3, ZNF319, ZNF32, ZNF326, ZNF335, ZNF341, ZNF35, ZNF354A, ZNF354B, ZNF358, ZNF384, ZNF394, ZNF395, ZNF398, ZNF407, ZNF410, ZNF416, ZNF426, ZNF436, ZNF444, ZNF445, ZNF446, ZNF449, ZNF467, ZNF473, ZNF48, ZNF512, ZNF512B, ZNF524, ZNF565, ZNF566, ZNF580, ZNF593, ZNF597, ZNF606, ZNF623, ZNF624, ZNF628, ZNF638, ZNF639, ZNF641, ZNF653, ZNF688, ZNF689, ZNF707, ZNF91, ZNFX1, ZNHIT3, ZZZ3
Column: pcbi.1005013.s006.xlsx-Human_all-Regulator
Caption: Materials and Methods; **S6 Table**  Prioritized MERLIN regulators.(XLSX)  Click here for additional data file

Genes (58): ACOT2, ACTR3B, AGR2, ALCAM, APP, CLMN, COLGALT1, DCXR, DDX50, DOCK7, EEFSEC, EHD4, EIF3K, ENO3, EPB41, EPS8, H1-2, H1-5, HLA-B, HLA-C, HMGA1, HOOK1, HSBP1, IARS2, IGFBP3, ISG15, ITGB4, KLHL33, LAMB1, LAMB3, LAMC2, MAGED2, MAP7D1, MGST1, MRPL10, NFS1, P3H1, PMM2, PRKACG, PRPF31, PRPF8, PVR, RPA1, S100A6, SERPINA3, SMAP1, SPECC1, SPINT2, STAT1, STMN4, TDP2, TGFBI, THBS1, TM4SF1, UBFD1, UPP1, USP8, YME1L1
Column: pcbi.1005013.s009.xlsx-human_lasso_regulators-Protein
Caption: **S9 Table**  Consensus protein regulators predicted by LASSO for human and mouse.(XLSX)  Click here for additional data file

Paper: PMC4942116
